Gene lists read by software from the paper's tables and supplementary files (Rummagene). Names were converted to human gene symbols, whatever the organism studied; row order is not kept.

Genes (5): GPX4, GAPDH, ADAM17, ACSL4, PTGS2
Column: JCMM-29-e70466-s001.docx-4-Gene

Paper: PMC11903495
